Paper: PMC9153016 (part 3 of 4)
Source: Rummagene, which extracts columns of genes from supplementary tables. Genes are given as human symbols even where the study used another organism, and not in the table's order.

Column: advancesADV2020003949-suppl2.xlsx-Sheet1-Unnamed_15
Caption: Click here for additional data file
Genes (2038): AAK1, AARD, AASS, AATF, ABCA1, ABCA7, ABCB1, ABCB9, ABCE1, ABCF1, ABCF2, ABHD14A, ABHD4, ABI3BP, ABTB1, ACAD10, ACADVL, ACBD4, ACCS, ACD, ACOT7, ACSF2, ACTA2, ACTG1, ADA2, ADAM11, ADAM22, ADAM28, ADAMTS13, ADAMTS6, ADAMTSL5, ADGRA3, ADGRB3, ADGRE1, ADGRG1, ADGRL3, ADGRV1, ADISSP, ADM2, ADPRHL1, ADRB1, ADRM1, ADSL, ADSS2, AFAP1, AFF2, AFG3L2, AGBL2, AGMO, AGRN, AGXT2, AHCTF1, AHCYL2, AHRR, AHSA1, AIRIM, AK1, AKAP6, AKAP8, ALDH1A1, ALDH6A1, ALOX5AP, ALPK1, ALPK3, ALYREF, AMD1, AMDHD2, AMER1, AMER3, AMPD1, AMPD3, AMY2B, ANAPC15, ANKDD1A, ANKFN1, ANKLE2, ANKRA2, ANKRD24, ANKRD42, ANKRD65, ANKS1A, ANO9, ANP32A, ANP32B, ANP32E, ANTXR2, ANXA2R, ANXA4, ANXA6, ANXA9, APAF1, APOBEC3D, APOBEC3F, APOBEC3G, APOBEC3H, APOL1, APOL2, APOL3, APOLD1, APP, APPBP2, APPL1, AQP3, AQP4, ARAP1, ARFRP1, ARHGAP11A, ARHGAP19, ARHGAP24, ARHGAP25, ARHGAP28, ARHGAP31, ARHGAP32, ARHGAP9, ARHGDIA, ARHGEF5, ARID5B, ARL14EPL, ARL6IP5, ARL6IP6, ARL8B, ARMCX3, ARPC4, ARPC5L, ARRDC3, ARSA, ASAH1, ASF1B, ASNSD1, ASPM, ASTN1, ATAD2, ATAD3A, ATAD3B, ATAD5, ATG10, ATG12, ATM, ATOSA, ATOSB, ATOX1, ATP10D, ATP1B1, ATP6V0A1, ATP7A, ATP8A1, ATP9A, ATXN1, ATXN7L2, AUNIP, AURKA, AURKB, AVEN, AVPR2, AXIN1, B2M, B3GAT3, B3GNT9, B4GALT2, B4GALT5, B4GAT1, BACE1, BACH2, BAG1, BAG4, BAIAP2L2, BBC3, BBS9, BBX, BCAS3, BCAS4, BCAT1, BCDIN3D, BCHE, BCL7B, BCL9L, BCLAF1, BEND3, BEST1, BEX5, BIRC5, BKGD, BLM, BLMH, BLNK, BMPR2, BOP1, BORCS6, BRCA1, BRCA2, BRD9, BRINP3, BRIP1, BRIX1, BRPF1, BRSK1, BSPRY, BST2, BTBD6, BTD, BTN3A1, BTN3A2, BTN3A3, BUB1, BUB1B, BUD13, BYSL, C19orf38, C19orf47, C1QBP, C1QTNF6, C1R, C1S, C2CD2, C2orf69, C3AR1, C3orf70, C4orf46, C5, CA11, CA2, CACNA1C, CACYBP, CAD, CADM2, CADPS2, CALCOCO1, CALR, CAMK1D, CAMK2B, CAMSAP3, CAPN15, CAPN5, CAPS, CAPS2, CARD14, CARD19, CARD8, CASP10, CASP4, CASP8AP2, CBLN3, CBX2, CBX7, CBY1, CCDC112, CCDC12, CCDC138, CCDC146, CCDC150, CCDC154, CCDC159, CCDC180, CCDC191, CCDC24, CCDC28B, CCDC51, CCDC59, CCDC85C, CCDC86, CCL3, CCNA2, CCNB1, CCNB2, CCND2, CCNE1, CCNE2, CCNF, CCNG1, CCNG2, CCNJ, CCPG1, CCR10, CCR7, CCT2, CCT5, CD28, CD300C, CD300E, CD37, CD3E, CD48, CD63, CD74, CDC14B, CDC20, CDC25A, CDC45, CDC6, CDC7, CDCA2, CDCA3, CDCA4, CDCA5, CDCA7, CDCA7L, CDCA8, CDH10, CDH12, CDH19, CDK1, CDK18, CDK2, CDK2AP1, CDK4, CDK5R1, CDKL5, CDKN1A, CDKN1B, CDKN2B, CDT1, CEACAM21, CEL, CEMIP, CENPA, CENPH, CENPL, CENPM, CENPN, CENPO, CENPU, CENPV, CENPW, CENPX, CEP126, CEP135, CEP55, CEP68, CEP72, CEP78, CES3, CFAP157, CFAP263, CFAP53, CFAP70, CFL1, CFTR, CHAC1, CHAC2, CHAF1A, CHAF1B, CHCHD4, CHEK1, CHERP, CHN1, CHRAC1, CHST9, CHTF18, CHUK, CHURC1, CIBAR1, CIMAP1B, CIP2A, CISD3, CKB, CKS1B, CLEC2B, CLHC1, CLIP2, CLIP3, CLN6, CLPB, CLPP, CLSPN, CLSTN3, CLU, CLUH, CLVS2, CNTN1, CNTNAP1, COA7, COBL, COBLL1, COL11A1, COL11A2, COL12A1, COL27A1, COL4A5, COL4A6, COL6A3, COL9A2, COLGALT1, COMMD6, COPS3, CPAP, CPED1, CPNE8, CPS1, CPSF7, CR2, CRACR2A, CREB3L2, CREBRF, CRELD1, CRELD2, CRTAP, CRYBG1, CRYL1, CSAD, CSE1L, CSF2RB, CSGALNACT1, CSMD1, CSRNP3, CSRP1, CST3, CT45A10, CTH, CTIF, CTNNAL1, CTNND1, CTPS1, CTSB, CTSO, CTSS, CTSZ, CTTNBP2NL, CUL7, CUX1, CYB561, CYC1, CYP27B1, CYP2E1, CYP2J2, CYRIA, DAZAP1, DBF4, DBP, DBR1, DCAF4, DCC, DCLRE1B, DCTPP1, DDIAS, DDIT3, DDIT4, DDN, DDR1, DDX11, DDX20, DDX21, DDX39A, DDX3X, DDX47, DDX49, DDX54, DDX56, DENND11, DENND4C, DENND6B, DEPDC1, DEPDC1B, DEPP1, DET1, DGCR8, DHCR24, DHFR, DHRS11, DHX15, DHX37, DHX58, DICER1, DIPK1B, DIRAS1, DISC1, DKC1, DKK2, DLAT, DLG4, DLG5, DLGAP5, DMC1, DMGDH, DNA2, DNAH1, DNAH2, DNAH6, DNAJB2, DNAJB4, DNAJB9, DNAJC2, DNAJC4, DNAJC9, DNAL4, DNASE2, DNHD1, DNMT1, DNMT3A, DNTTIP2, DOHH, DOK2, DOK3, DONSON, DPY19L2, DPYD, DRAM2, DSCC1, DTL, DTYMK, DUOX1, DUS3L, DUSP1, DUSP2, DUSP22, DUSP7, DUT, DYNC1LI1, DYNC2I1, DYNC2I2, DYNLT3, DYRK1B, DYRK2, E2F1, E2F2, E2F3, E2F6, E2F8, EBNA1BP2, ECT2, EDA2R, EDEM2, EEF1E1, EEIG1, EFCAB12, EFEMP2, EGR1, EHHADH, EIF1AD, EIF2S1, EIF4A1, EIF4A3, EIF4G1, EIF5A, ELAVL2, ELF3, ELF4, ELMO1, ELOA, ELOVL6, EME1, EMG1, EML2, ENC1, ENG, ENGASE, ENO2, ENPP2, ENPP5, ENTPD6, EPB41L3, EPB41L4A, EPHA5, EPHA7, EPM2A, EPOP, EPSTI1, ERCC2, ERCC6L, ERF, ERG28, ERN1, ERP44, ERV3-1, ESCO2, ESPL1, ESRP1, ESRRG, ETF1, ETFRF1, ETS1, EVI5L, EXD3, EXO1, EXOSC10, EXOSC2, EXOSC9, EYA1, F11R, F8, FAAH2, FAAP24, FABP5, FAIM, FAM107B, FAM111B, FAM117A, FAM81A, FANCB, FANCE, FANCG, FANCI, FAS, FAT1, FBXL17, FBXL8, FBXO32, FBXO41, FBXO43, FBXO44, FBXO5, FBXO8, FBXW8, FCGRT, FCHO2, FCHSD1, FEM1A, FEN1, FGD4, FGF13, FGF2, FGL2, FH, FHL2, FICD, FIG4, FIGNL1, FIRRM, FITM2, FKBP2, FKBP4, FKBP5, FLNA, FMN2, FMO3, FN1, FOLH1, FOS, FOSB, FOXC1, FOXM1, FOXO4, FOXP1, FOXRED1, FRAT1, FRK, FRY, FSBP, FSTL3, FURIN, FUS, FUT7, FXYD5, FZD5, GAA, GABBR1, GABRG1, GADD45GIP1, GALE, GALNS, GALNT3, GALNT6, GALNTL6, GAR1, GAREM1, GATAD2A, GBP2, GCLC, GCLM, GCNT2, GCSAM, GDPD1, GDPGP1, GEMIN4, GEMIN5, GEN1, GFI1, GFM1, GFUS, GGCT, GGN, GGPS1, GGT1, GIMAP2, GINS1, GINS2, GINS3, GINS4, GIPR, GLB1, GLG1, GLRX5, GM2A, GMEB1, GMFG, GMNN, GMPS, GNB4, GNG7, GNL3, GNS, GP1BA, GPA33, GPAM, GPATCH4, GPBAR1, GPC6, GPI, GPLD1, GPR132, GPR155, GPR68, GPT, GPX1, GRAMD1B, GRAMD1C, GRIK2, GRIN2B, GRIN2D, GRIP1, GRK5, GRK6, GRN, GRWD1, GSDMB, GSN, GTF2IRD2B, GTF3C4, GTF3C6, GTPBP4, GTSE1, GYPC, GYPE, GZMA, H1-2, H2AC25, H2AX, H2AZ1, H2BC11, H2BC4, H3-3B, HASPIN, HAUS5, HAUS8, HBD, HBE1, HBP1, HCN2, HDGF, HEATR1, HEATR5A, HECTD2, HELLS, HELZ2, HEMK1, HES7, HEXA, HEXB, HGF, HGSNAT, HHAT, HIC2, HLA-A, HLA-B, HLA-C, HLA-DMA, HLA-DMB, HLA-DPA1, HLA-DPB1, HLA-DQB2, HLA-DRB1, HLA-E, HLA-F, HMBS, HMCN2, HMGA1, HMGB1, HMGB2, HMGB3, HMGCL, HMGN2, HNRNPA0, HNRNPA2B1, HNRNPAB, HNRNPC, HNRNPD, HNRNPDL, HNRNPH1, HNRNPL, HNRNPM, HNRNPR, HNRNPU, HOMER3, HPSE2, HROB, HSD17B14, HSD17B7, HSF4, HSP90AA1, HSP90AB1, HSP90B1, HSPA14, HSPA4L, HSPA9, HSPBP1, HSPG2, HTATSF1, IBA57, ICAM2, ICMT, ID2, IDH1, IER2, IER3, IER5L, IFI27, IFI27L2, IFI35, IFI6, IFRD2, IFT140, IFT172, IFT27, IFT70A, IGF1R, IGFBP4, IGIP, IGSF11, IKZF2, IL10RA, IL11RA, IL12A, IL12RB1, IL17RC, IL21R, IL2RG, IL6, IL6ST, ILDR1, ILF2, IMP4, IMPA2, INCENP, ING4, ING5, INHBE, INO80, INPP4B, IPO5, IPPK, IQCE, IRF6, IRF7, ISG15, ITGA4, ITGAE, ITGAL, ITGB7, ITGBL1, ITM2A, ITM2B, ITPK1, ITPKC, ITPR2, ITPRIPL1, IZUMO4, JADE1, JAK2, JCAD, JCHAIN, JDP2, JPT2, JSRP1, JUN, KATNAL1, KBTBD3, KCNA3, KCND1, KCNH8, KCTD11, KCTD21, KDM3A, KHDRBS3, KHSRP, KIAA0319, KIAA0319L, KIAA0513, KIAA1671, KIF11, KIF14, KIF15, KIF18A, KIF18B, KIF20A, KIF20B, KIF21B, KIF23, KIF2C, KIF3C, KIF4A, KIF9, KIFC1, KLC4, KLF6, KLF8, KLHL11, KLHL18, KLHL24, KLHL3, KLHL32, KLK2, KLLN, KNL1, KNSTRN, KNTC1, KPNA2, KPNA3, KPNB1, KRCC1, L3HYPDH, L3MBTL1, LAIR1, LAMA2, LAMA5, LAMP5, LANCL2, LARP1B, LAT2, LBR, LCP2, LDB2, LDHA, LDLRAD4, LGR4, LGSN, LHPP, LIG1, LILRB4, LIN7A, LIN9, LINS1, LIPA, LIPH, LLGL2, LMBR1L, LMF1, LMNB1, LMNTD2, LNP1, LOC102724594, LOC124903372, LPCAT1, LPGAT1, LPP, LPXN, LRP1, LRP10, LRP2BP, LRP8, LRR1, LRRC23, LRRC4C, LRRIQ3, LRWD1, LSAMP, LSM3, LSP1, LTBR, LTV1, LUZP2, LY6G5B, LY9, LYAR, MACROD2, MAD2L1, MAD2L2, MAGEA1, MAGED1, MAGED2, MAGI2, MAGOHB, MAK16, MALRD1, MAMDC4, MAML3, MAN1B1, MAN1C1, MANBA, MANF, MAP3K12, MAP3K21, MAP7D2, MAPK10, MAPK6, MAPRE3, MARCHF2, MARK4, MASTL, MBD5, MBP, MCAT, MCIDAS, MCM10, MCM2, MCM3, MCM4, MCM5, MCM6, MCM7, MCM8, MCM9, MCMBP, MCTP1, MCTP2, MDC1, MDK, ME1, MEAK7, MED1, MED12L, MEIS1, MELK, METAP2, METTL1, MFGE8, MGAT4A, MINAR1, MINDY1, MIS18A, MISP3, MKI67, MLLT11, MMP1, MMS22L, MND1, MNT, MOV10L1, MPDU1, MPHOSPH10, MR1, MRE11, MRM2, MRPL1, MRPL11, MRPL12, MRPL15, MRPL16, MRPL19, MRPL24, MRPL39, MRPL4, MRPL46, MRPL47, MRPS2, MRPS26, MRPS34, MRTO4, MSC, MSH2, MSH6, MSMO1, MST1, MT1E, MT1X, MT2A, MTA2, MTCL2, MTERF2, MTFP1, MTFR2, MTHFD1, MTHFR, MTHFSD, MTSS1, MTUS1, MUC1, MUC15, MVD, MVP, MXD4, MXRA8, MYB, MYBL2, MYBPC2, MYCBPAP, MYCT1, MYDGF, MYH7B, MYO10, MYO15B, MYO19, MYO1D, MYO3B, MYOM2, MZB1, N4BP2L1, N4BP3, NAA15, NAA16, NAA38, NAA50, NAB2, NADSYN1, NAE1, NAF1, NANP, NASP, NATD1, NAV1, NBEAL2, NBPF10, NCALD, NCAPG, NCAPH, NCAPH2, NCK2, NCR1, NDC1, NDC80, NDOR1, NDUFA11, NDUFV2, NEBL, NEDD4L, NEIL2, NEK2, NELL2, NET1, NEUROD4, NFATC2, NFIX, NFKBID, NFKBIZ, NGDN, NHLRC3, NHLRC4, NINL, NIP7, NIPAL3, NKPD1, NLE1, NLGN3, NLN, NLRP1, NLRP7, NME2, NMRK1, NOB1, NOL10, NOL11, NOL4, NOL4L, NOL6, NOL9, NOLC1, NOM1, NOMO1, NOMO3, NOP14, NOP16, NOP2, NOP56, NOTCH2NLA, NOTCH3, NOXA1, NPC1, NPC2, NPDC1, NPHP1, NPR2, NPR3, NR1H3, NR4A1, NR4A2, NRBP2, NRF1, NRIP2, NT5C, NUAK2, NUBP1, NUCB2, NUCLEOLIN, NUDC, NUDT1, NUDT15, NUF2, NUGGC, NUP153, NUP155, NUP160, NUP188, NUP35, NUP50, NUP58, NUP85, NXPH4, OAS1, OCEL1, ODC1, OGT, OIP5, OLA1, OPRL1, OR51B4, ORAI3, ORC1, ORC6, OSBPL7, OSGEP, OTOGL, OTUB2, OTUD3, OTUD4, P2RX2, P2RY8, P4HA1, P4HTM, PA2G4, PACSIN1, PAG1, PAICS, PAK1IP1, PALB2, PAM, PANX1, PAPLN, PAQR4, PARD3, PARP10, PARP14, PARP3, PARP8, PARPBP, PASK, PATJ, PATL2, PAXIP1, PBK, PBX1, PBXIP1, PCBP1, PCDH15, PCDH18, PCDHB2, PCDHB5, PCDHGA6, PCED1A, PCGF6, PCIF1, PCLAF, PCLO, PCMTD1, PCNA, PCSK4, PCYOX1L, PDE10A, PDE12, PDE1B, PDE7B, PDGFD, PDGFRB, PDIA3, PDIA4, PDRG1, PDSS1, PDZRN4, PECAM1, PEG10, PER2, PES1, PEX5L, PEX6, PGAM5, PGGHG, PGRMC1, PHB1, PHF11, PHF13, PHF19, PHF21A, PHF5A, PI4K2B, PIGW, PIK3IP1, PIK3R3, PIM1, PIP5K1B, PIR, PITX1, PKHD1, PKMYT1, PLA2G4C, PLA2G6, PLAAT2, PLAAT4, PLAC8, PLCB1, PLCB4, PLCD3, PLCD4, PLCG2, PLD3, PLD6, PLEKHA2, PLEKHB1, PLEKHF1, PLEKHH3, PLK1, PLK4, PLOD2, PLPPR2, PLTP, PLXNA1, PLXNB2, PLXNB3, PLXNC1, PMAIP1, PNN, PNO1, PNPT1, PNRC1, POC1A, POFUT1, POLA1, POLA2, POLD1, POLD3, POLD4, POLE, POLE2, POLE3, POLQ, POLR1E, POLR2I, POLR3G, POLR3K, POMK, POMZP3, POP1, POP7, POU2F2, POU6F2, PPARA, PPARGC1B, PPIF, PPIP5K1, PPM1G, PPOX, PPP1R3B, PPP1R3D, PPP2R1B, PPP6R2, PPRC1, PRC1, PRDM4, PRDX1, PREX1, PRICKLE1, PRICKLE2, PRIM1, PRKAR1B, PRKCA, PRKG1, PRKG2, PRMT3, PROS1, PRPF19, PRPF4, PRPF40B, PRR11, PRR12, PRR22, PRR29, PRR5, PRRG4, PRSS2, PRUNE2, PSAP, PSMA7, PSMC1, PSMC3, PSMC3IP, PSMD11, PSMD2, PSMG1, PSPN, PTBP1, PTCH1, PTGES, PTMA, PTP4A3, PTPN22, PTPN7, PTPRB, PTPRD, PTPRG, PUF60, PUM3, PUS1, PUS7, PUSL1, PXDN, PYROXD2, QPRT, QRICH2, QSOX1, RAB11FIP1, RAB37, RAB5B, RAB5IF, RABAC1, RABGAP1L, RABGGTB, RABL2A, RACGAP1, RAD1, RAD18, RAD51, RAD51AP1, RAD54B, RAD54L, RAG1, RAN, RANBP1, RANGAP1, RAP1GAP2, RAPGEF3, RAPH1, RASAL2, RASGRP1, RASL10A, RASSF8, RAVER1, RBBP8, RBCK1, RBFOX2, RBL1, RBM11, RBM14, RBM15, RBM28, RBM3, RBM47, RBMS2, RBMX, RCC1, RCL1, RECQL4, REEP4, REL, RELB, RELT, RETSAT, REXO1, RFC2, RFC3, RFC4, RFC5, RFK, RFPL4B, RFWD3, RFX3, RGL1, RGMA, RGS1, RGS2, RGS6, RHEX, RHOBTB3, RHOG, RHOH, RIF1, RIGI, RINL, RIOK1, RITA1, RLIG1, RMI2, RNASEH1, RNASEH2A, RNASEL, RNF126, RNF145, RNF146, RNF169, RNF215, RNPS1, ROBO2, RPA2, RPGR, RPGRIP1L, RPL36A, RPP40, RPS6KB2, RPUSD1, RRAS, RRBP1, RRM1, RRM2, RRP1, RRP1B, RRS1, RSPH3, RSRP1, RTBDN, RTN2, RTN4IP1, RTP4, RUMY2, RUNX1T1, RUVBL1, RWDD2A, RYR3, S100A4, SAAL1, SACK1H, SACS, SAMD9L, SAPCD2, SART1, SASH1, SASS6, SAXO4, SBDS, SBF2, SCAF8, SCAPER, SCART1, SCLY, SCN2A, SCPEP1, SCRN2, SDC3, SDK2, SEC31B, SEH1L, SELENOH, SELENOI, SELENOW, SELL, SEMA3A, SEMA3B, SEMA3D, SEMA3E, SEMA6D, SEPHS1, SEPTIN11, SEPTIN9, SERBP1, SERPINA1, SERPINB6, SERPINI1, SERTAD3, SESN1, SESN2, SESTD1, SET, SETBP1, SETD1A, SF1, SFN, SFPQ, SFXN1, SFXN3, SGK1, SGO1, SH2B3, SH2D3C, SH3BGRL, SH3KBP1, SH3YL1, SHANK3, SHCBP1, SHLD2, SIAE, SIDT1, SIDT2, SIL1, SIN3A, SIRAL2, SIRT1, SIRT5, SIVA1, SIX5, SKA1, SKA3, SLA, SLBP, SLC12A2, SLC12A6, SLC15A2, SLC16A6, SLC16A8, SLC17A5, SLC19A1, SLC1A4, SLC20A1, SLC22A23, SLC25A10, SLC25A20, SLC25A32, SLC25A33, SLC25A5, SLC27A1, SLC27A4, SLC29A1, SLC2A12, SLC30A1, SLC33A1, SLC38A5, SLC39A10, SLC39A11, SLC43A2, SLC44A5, SLC4A5, SLC5A12, SLC5A6, SLC66A3, SLC67A1, SLC6A20, SLC6A8, SLC7A5, SLC7A7, SLC9A9, SLCO1A2, SLCO3A1, SLCO4A1, SLX4IP, SMARCD3, SMC2, SMC3, SMC4, SMIM10, SMIM13, SMIM14, SMPD2, SMPD4, SMPDL3A, SMYD2, SNAI1, SNAPC4, SNCAIP, SNRNP25, SNRPA, SNRPA1, SNRPB, SNRPC, SNRPD1, SNRPD3, SNRPF, SNRPG, SNRPN, SNX5, SNX9, SOCS3, SORBS2, SORD, SP140, SP140L, SP2, SPAG5, SPARCL1, SPATA13, SPATA31H1, SPATA33, SPATA7, SPATS2, SPC24, SPC25, SPDL1, SPIN1, SPNS2, SPOCD1, SPOCK3, SPON2, SPRED3, SPRTN, SPSB1, SRCAP, SRCIN1, SRGAP2, SRGAP2B, SRGAP3, SRGN, SRM, SRRT, SRSF10, SRSF2, SRSF3, SRSF6, SSB, SSR4, SSRP1, ST3GAL5, ST6GAL1, STAG1, STARD13, STAT2, STAT4, STIL, STMN1, STON2, STPG1, STRA6, STRIP2, SULF1, SULF2, SUOX, SUPT16H, SURF2, SUV39H1, SVBP, SVEP1, SVIL, SYNE3, SYNE4, SYNJ2, SYNJ2BP, SYTL1, TACC1, TACC3, TADA1, TAF1B, TAF4, TAF5, TAF5L, TAPBP, TAPBPL, TBC1D1, TBC1D10A, TBC1D16, TBC1D17, TBC1D32, TBC1D8, TBCK, TBL3, TBX6, TCAF2, TCF19, TCOF1, TCP1, TCP11L2, TDG, TDO2, TEAD1, TEDC1, TEDC2, TELO2, TENM1, TENM2, TEP1, TESC, TET3, TEX14, TEX30, TFAM, TFDP1, TFPI, TG, TGFBR1, TGFBRAP1, TGS1, THAP12, THAP2, THAP8, THBS3, THOC5, THOP1, THTPA, THY1, TICRR, TIFA, TIGD6, TIMCC, TIMD4, TIMELESS, TIMM10, TIMM13, TIMM22, TIMM50, TIMP1, TIPIN, TJP3, TK1, TLL1, TLNRD1, TLR3, TM7SF2, TM7SF3, TMCC2, TMEM150A, TMEM154, TMEM18, TMEM201, TMEM219, TMEM237, TMEM254, TMEM255A, TMEM263, TMEM273, TMEM278, TMEM38A, TMEM44, TMEM70, TMEM8B, TMEM97, TMPO, TMSB4X, TMT1A, TMTC1, TMTC2, TMTC3, TNC, TNFRSF10B, TNFRSF10C, TNFRSF13C, TNFRSF1A, TNFRSF1B, TNFRSF8, TNFSF10, TNFSF13B, TOE1, TOM1L2, TOMM40, TOMM5, TONSL, TOPBP1, TOR3A, TOX2, TP53INP1, TPI1, TPK1, TPP1, TPX2, TRADD, TRAF1, TRAF3IP3, TRAIP, TRANK1, TRAPPC6A, TRAPPC9, TRAT1, TRDMT1, TREML2, TRERF1, TRIM22, TRIM24, TRIM28, TRIM69, TRIM7, TRIP13, TRMT10C, TRMT6, TRMT61A, TROAP, TRPC1, TRPM8, TRPV1, TSFM, TSPAN10, TSPAN31, TSR1, TSTD1, TTC21A, TTC28, TTC9C, TTK, TTL, TTLL3, TTLL4, TTYH3, TUBA1A, TUBA1B, TUBA1C, TUBA3C, TUBB, TUBB4B, TUBGCP3, TUBGCP5, TUSC3, TWF1, TXNDC15, TXNDC17, TXNIP, TYMS, TZMP1, U2AF1, U2SURP, UBA2, UBE2C, UBE2G1, UBE2H, UBE2T, UBR7, UBTF, UCHL5, UGT2B17, UGT3A2, UHRF1, UHRF2, ULK4, UNC13B, UNG, UQCC2, URB2, USP1, USP30, USP31, USP36, USP37, USP51, UTP15, UTP20, UTRN, UTS2R, VMAC, VNN2, VRK1, VSIG10, VWA5A, WARS2, WASF1, WBP11, WDR17, WDR31, WDR43, WDR5, WDR5B, WDR62, WDR72, WDR76, WDR90, WFS1, WRAP53, WSCD2, WWOX, XDH, XRCC2, XRCC3, XYLT1, YBX1, YEATS4, YJEFN3, YJU2, YOD1, YPEL1, YPEL2, YPEL3, YPEL5, YWHAH, ZBED8, ZBTB18, ZBTB2, ZBTB22, ZBTB24, ZBTB3, ZBTB32, ZBTB34, ZBTB40, ZC3H4, ZC3H6, ZCCHC24, ZDBF2, ZDHHC24, ZEB2, ZFHX3, ZFP14, ZFP36L2, ZFP69, ZFR, ZFYVE1, ZGRF1, ZIC5, ZKSCAN3, ZKSCAN4, ZMYND19, ZNF12, ZNF14, ZNF142, ZNF160, ZNF189, ZNF2, ZNF211, ZNF217, ZNF226, ZNF235, ZNF248, ZNF320, ZNF341, ZNF367, ZNF398, ZNF404, ZNF419, ZNF423, ZNF429, ZNF440, ZNF460, ZNF462, ZNF492, ZNF493, ZNF501, ZNF514, ZNF516, ZNF517, ZNF521, ZNF524, ZNF528, ZNF530, ZNF546, ZNF547, ZNF579, ZNF585A, ZNF587B, ZNF594, ZNF598, ZNF600, ZNF606, ZNF616, ZNF626, ZNF627, ZNF638, ZNF639, ZNF66, ZNF689, ZNF691, ZNF70, ZNF714, ZNF723, ZNF724, ZNF729, ZNF737, ZNF772, ZNF780B, ZNF793, ZNF83, ZNF841, ZNF862, ZNF91, ZNF98, ZNFX1, ZNRD2, ZNRF1, ZSCAN12, ZSCAN26, ZSCAN30, ZSWIM3, ZW10, ZWILCH, ZWINT
